Paper: PMC12118268
Source: Rummagene, which extracts columns of genes from supplementary tables. Genes are given as human symbols even where the study used another organism, and not in the table's order.

Column: PDI3-1-e1.nxml-TABLE_1-Gene
Genes (14): BOLA2B, DDX3Y, EIF1AY, FLNC, GSTM1, KDM5D, MMP12, NLGN4Y, RPS4Y1, UGT2B17, USP9Y, UTY, XIRP1, ZFY

Column: PDI3-1-e1.nxml-TABLE_2-Gene
Genes (20): APOA1, APOB, BDKRB1, CXCL1, CXCL8, CYP3A4, DLK1, ENTPD8, FABP6, HBG2, HSPA6, MEP1B, PTX3, SCIN, SLC28A2, SMIM24, SOX11, TFPI2, UGT1A6, XIRP1

Column: PDI3-1-e1.nxml-TABLE_3-Gene
Genes (16): CEMIP, COL17A1, DLK1, FAM3B, GATA4, HBG1, HBG2, HP, IGF2, KRT19, PIGR, POSTN, PRSS2, SLC4A1, SULT1A4, UGT1A6
